Gene lists read by software from the paper's tables and supplementary files (Rummagene). Names were converted to human gene symbols, whatever the organism studied; row order is not kept.

Genes (45): ABCB6, AFF3, CCN5, CCNB1IP1, CCNF, CFAP263, CITED2, CTNND1, CYB5R2, DNAAF5, EXOSC8, GTPBP4, HPCAL1, MCM2, MET, MIF, NAT10, NFXL1, NOC2L, PACC1, PLP1, PPARGC1B, RAI14, RAVER2, RBM15, RPUSD4, RUNDC3B, SF3B3, SLC12A2, SLC25A22, SNX5, SRSF3, STOX2, TBC1D16, TCERG1, TDP1, TMEFF2, TNFRSF13B, TP53INP2, TPD52L2, TRPC4AP, TUBA4A, TUT1, U2AF2, ZMIZ2
Column: 170289.f1.pdf-661-COMT

Genes (44): ACAT1, ATG4A, BAD, BDH1, CALM1, CAPN5, CASD1, CDK11B, CLTB, CMAS, DGLUCY, DMAC2L, FJX1, FXYD1, GLCCI1, GLOD5, HIBCH, LRRFIP2, MEF2D, MGLL, MRPL35, MTUS1, NAALADL1, PAQR8, PCDHA6, PCSK1N, PDSS2, PGAP4, PLD1, PLXNA2, POLD4, PPP1CB, RIPK2, S100A10, S100A14, SGK2, SHPK, SHROOM3, STXBP3, SYTL4, TFCP2L1, TP53I3, UQCRC1, VAMP8
Column: 170289.f1.pdf-662-LOC10028901

Genes (43): ALDH6A1, ANO10, APPL2, BCAR1, C6orf136, CCN4, CDS1, CNNM4, CYCS, CYSTM1, EIF4E3, FAM149A, FAM47E, FKBP5, FLNB, FZD5, GALM, GBA2, GLIPR2, IDH3A, KBTBD11, LETM1, LGALS3, LGMN, LIMA1, MTHFD1L, MXD1, NDUFS4, OSBPL7, PCSK6, PEX26, PTK6, RHBDF2, RUNDC3B, SH3BGRL2, SHD, SHROOM3, SLC35A3, SLC35D1, SLC44A1, SYTL2, TRPM4, USP22
Column: 170289.f1.pdf-663-MYO1D

Genes (44): A1CF, AP5Z1, ASAP3, BMP2, C2orf72, CCL15, CGN, CPM, CRK, CRYZL1, ECI2, ELOVL6, FA2H, FBXO3, FMO4, FMO5, FOXA1, FXYD5, GOLM1, HADH, LMBRD1, LPAR1, LRRC75A, MALL, MDH1, MYO1C, NANS, PGCKA1, PGM1, PIP5K1B, PTP4A1, PXMP2, RBM47, RHOF, SAMD13, SATB2, SERINC2, SMIM14, SMOX, SPPL2A, SULT1A3, TCEA3, TDP2, USP2
Column: 170289.f1.pdf-664-MGST3

Genes (45): ANO9, ATP5PB, CA12, CCDC68, CDC25B, CEACAM1, CHST5, CLDN7, CYP4F12, DENND2A, FAM3D, GIPC1, HIGD1A, KIF16B, KRT14, LRP8, LRRC1, LYRM2, MMP28, PDCD4, PDPN, PPARGC1A, PPID, PPP2R3A, PRKAR2B, PTTG1IP, SCNN1A, SEMA4G, SGK1, SIDT1, SLC44A4, SMPD3, STX8, SULT1A1, SULT1A2, TENT5C, TMEM171, TMEM45B, TMEM54, TMT1A, TSPAN7, TTC23, TUB, WLS, ZBTB7C
Column: 170289.f1.pdf-665-TMEM56

Genes (47): ABCA8, AHCYL2, AKAP19, ALDH1A1, ARHGAP44, ARL14, ATP5PF, BSG, CES3, CIPC, CKB, CKMT1A, COXFA4L3, EIF5, EPHA10, ESM1, EYA2, FEV, GCNT3, GPR15LG, ID2, ITM2C, KLF6, KRT19, MAOA, MOGAT2, NEU4, NXPE4, PADI2, PCK1, PLA2G10, PTPRH, RHBDL2, SALL4, SELENBP1, SLC9A2, SMPDL3A, SNRPN, SOSTDC1, STYK1, SULT1B1, TGFBI, TIMP1, TUBAL3, UGT1A8, UGT2B17, ZNF575
Column: 170289.f1.pdf-666-DKFZP564O08

Genes (44): ABCG2, ACTB, BCR, BGN, CABP7, CCDC66, CD86, CDHR5, CEACAM7, CEMIP, CGB1, CHP2, COL11A1, COL1A2, CRISPLD2, CWH43, CXCL8, DHRS11, ERICH3, FOXQ1, GSN, INSL5, IRX5, LGALS2, LGALS4, LRRC2, MAPK10, MMP7, MT1X, NXPE4, PHLDA1, PPP6R1, RAP1GAP, RBM22, SLC26A3, SLC45A4, SLC7A5, SPINK5, TEF, TRIB3, UGT2B15, VPS18, VSIG2, WDR33
Column: 170289.f1.pdf-667-NFE2L3

Genes (40): ARL4A, BCR, CABP7, CCDC66, CD86, CEACAM5, CEACAM7, CGB1, CLEC4D, CRISPLD2, ERICH3, FABP1, FAXDC2, GPR15LG, GPX2, IFI44, IRX5, LGALS4, LRRC2, MS4A4A, MUC12, PIK3R5, PPP6R1, RAP1GAP, RBM22, RPA4, SAA1, SAMD9, SDK1, SETBP1, SLC26A3, SLC45A4, ST3GAL2, TAP2, TEF, TPPP3, TSPAN8, TTC23, VPS18, WDR33
Column: 170289.f1.pdf-668-RPA4

Genes (44): ARL14, ASCL2, CDH17, CEACAM6, CLCA1, CLCA4, CLRN3, CYP2B6, DDC, DDX3Y, DEFA5, ELAPOR1, EPS8L3, GPA33, GUCY2C, HMGCS2, IGK, IGL, ITLN1, JCHAIN, MEP1A, MMP3, MS4A12, MUC13, MUC2, NOX1, NR1I2, NXPE4, OLFM4, PIGR, PLA2G2A, REG1A, REG3A, REG4, RNF128, RPS4Y1, S100P, SPINK1, SPINK4, TFF1, TFF3, TMPRSS2, UGT2B17, ZG16
Column: 170289.f1.pdf-669-KRT20

Genes (43): ADH1C, AGR2, AKR1B10, ANKRD40CL, AREG, ATP10B, ATP2A3, AZGP1, C4BPB, CCL20, CDA, CDHR5, CDX1, CDX2, CEACAM1, CENPV, COL17A1, CRIPTO, DPEP1, DUOX2, EIF1AY, HEPACAM2, HOXA10, HOXA13, HOXB13, HSD17B2, ISX, LEFTY1, LGR5, PARM1, PLAC8, POF1B, PRAC1, PRSS3, RETNLB, TMEM45B, TNFRSF17, TRIM15, TRIM31, UGT1A1, USH1C, VIL1, ZG16B
Column: 170289.f1.pdf-670-IGKV4-1

Genes (41): ACSL5, AHNAK, AQP8, CA4, CST1, CYP2C18, DGAT2, DMBT1, DSG3, FGFR4, FUT6, GPR160, HLA-DQA1, HNF4A, IGLL5, KDM5D, LRRC19, LY6G6D, MAOA, MMP1, NCOR2, NR1H4, NXPE1, PCK1, PLCB4, PNLIPRP2, RASSF6, RNF186, SERPINB5, SI, SLC39A5, SMIM24, SOX8, SSTR1, STRIP2, TMC5, TMED6, UGT2A3, UGT2B15, VSNL1, WNK4
Column: 170289.f1.pdf-671-TOX3

Genes (47): ACE2, ADAMDEC1, ADTRP, AKR1C3, ARSL, AXDND1, BTNL8, C2CD4A, CA1, CCDC196, CHP2, CTSE, EREG, ETS2, FAR2, FIBCD1, FOXD1, GABBR1, GNG4, GREM2, GUCA2A, IHH, KDM4C, LGALS2, MUC17, MYB, NEBL, NQO1, P2RX5, PROX1, PTPRN2, RCBTB1, SATB2, SCARA5, SCD, SLC1A7, SLC25A15, SLC27A2, SLC3A1, SLC4A4, SLC6A14, SLCO1B3, TAS2R16, TLDC2, TPSAB1, TRABD2A, WNK2
Column: 170289.f1.pdf-672-PIP5K1B

Genes (45): ABCB1, AMBRA1, ANG, ATP2A1, AXIN2, CAPN9, CCL14, COL4A4, CRACR2A, CTLA4, DMRT2, DNAJC12, ENPP3, FUT4, GAD1, GMDS, HES6, HOXD13, IL2RG, ITGA6, KCNJ13, MARVELD3, NPNT, P2RY13, PCCA, PIWIL1, PPP1R1B, RAB3B, RNASE4, RUBCNL, SAMD5, SKP2, SLA2, SLAMF1, SLC44A3, SLC5A9, SMAGP, SMOX, SMYD1, TMEM54, TRPM6, TTLL6, URB1, VSIG2, ZNF460
Column: 170289.f1.pdf-673-POU2AF1

Genes (45): ABAT, AGPAT3, ANK2, CCND2, CD1B, CDC42EP5, CHPT1, CHRDL1, CKB, CLDN15, COL15A1, DUSP21, ELMOD2, FCGBP, GAL, GPSM2, GRIN1, GRK5, HAVCR2, HS6ST2, KAZALD1, KBTBD11, MAP3K20, ME1, MSI2, MYOCD, NRN1, P2RY14, PBLD, PDE5A, PIGZ, PIWIL4, PKDCC, PLA1A, PTPRH, RARA, RBMY1A1, RND1, SACK1E, SCLY, SLC60A1, TFPI, TTBK2, TTC6, UPB1
Column: 170289.f1.pdf-674-SLC26A2

Genes (46): BZW1, CD300A, CDH17, CEACAM5, CEACAM6, CEACAM7, CIT, CLCA1, CLRN3, CTTNBP2NL, ENPP2, FABP1, FGL2, GPX2, HLA-G, ITGA1, KBTBD2, KRT20, LCP2, LGALS4, LNX2, LONRF3, MUC12, NOXO1, OLFM4, PADI2, PIGG, PSD3, PTPRC, PXMP4, RBM33, REEP1, REG1B, REG4, RNF6, S100P, SAXO5, SCIN, SLC26A3, SPTBN1, STEAP1, STMN2, SYTL2, TMEM259, WSCD1, ZMYM5
Column: 170289.f1.pdf-675-EGFR

Genes (46): ADH1C, AREG, ARL14, ATP10B, CCL20, CDHR5, CDX1, CDX2, CEACAM1, CLCA4, COL17A1, CRIPTO, CYP2B6, DEFA5, DPEP1, DUOX2, EPS8L3, GPA33, GPR15LG, GUCY2C, HNF4A, HSD17B2, ITLN1, MEP1A, MMP3, MS4A12, MUC13, MUC2, MUC3B, NOX1, NR1I2, PIGR, PLAC8, POF1B, REG1A, REG3A, RETNLB, RNF128, SPINK1, SPINK4, TFF1, TRIM31, TSPAN8, UGT2B17, VIL1, ZG16
Column: 170289.f1.pdf-676-TFF3

Genes (47): ACE2, ACSL5, AGR2, AKR1C3, ANKRD40CL, AQP8, ARSL, AXDND1, C4BPB, CDA, CFTR, DDC, DMBT1, DSG3, EREG, ETS2, FERMT1, FUT6, HEPACAM2, HMGCS2, ISX, IYD, JCHAIN, LEFTY1, LGR5, LRRC19, LY6G6D, MUC17, NAT2, NXPE4, PLA2G2A, PLS1, PPARG, PRAP1, PRSS3, RAPGEFL1, RNF186, SERPINB5, SLC39A5, TFF2, TOX3, TRABD2A, TRIM15, UGT1A1, UGT2A3, USH1C, WNK4
Column: 170289.f1.pdf-677-ASCL2

Genes (46): ABCC2, ADAMDEC1, BAIAP2L2, BCL2L14, BCL2L15, BTNL8, C2CD4A, CA1, CA2, CA4, CALML4, CDCA7, CHP2, CTSE, CXCL8, FAM3D, FAR2, FCGBP, FFAR4, FGFR4, FOXA3, FUT4, FXYD3, GIPC2, GUCA2A, HNF4G, HSD11B2, IHH, ITGA2, MMP1, MYO7B, NQO1, PARM1, PCK1, PIP5K1B, PLCB4, PNLIPRP2, RUBCNL, SATB2, SDR16C5, SLC25A15, SLCO1B3, SMIM24, TMED6, TMEM37, UGT8
Column: 170289.f1.pdf-678-CST1

Genes (46): ABCB1, ADCYAP1, ADTRP, ANG, ATP2A3, CCL18, CHRDL2, CLDN2, CXCL2, CYP3A5, DHRS9, FA2H, FUT3, GMDS, GPSM2, HCAR3, HEPH, HES6, IL1R2, IL32, ITPKA, L1TD1, LRATD1, LRP4, MXD1, MYB, MYO1A, NOTUM, NXPE1, PCCA, PLEK2, PROX1, PTPRH, PTPRO, RNASE4, SLC12A2, SLC1A7, SLC5A9, SLC6A14, SLCO4A1, TINAG, TM4SF20, TRPA1, UGT2B15, XK, XPNPEP2
Column: 170289.f1.pdf-679-TFPI

Genes (45): A1CF, ACSL6, ADGRG7, AKR1C2, ALDH1A1, ANKRD22, BCAN, CES2, CKMT1A, CLC, CXCL6, CYP2S1, DNASE1L3, EDN3, F12, F2RL1, F2RL2, GAL, GGH, GNG4, GNLY, GREM1, GSDMB, HOXB9, IL1A, IL22RA1, ITGA6, JPH1, KBTBD11, KIF21B, NEK3, PLA2G10, PPP1R14D, PTGER4, RARA, RNF43, SDCBP2, SKP2, SLC44A3, SMAGP, TESC, TMEM54, TRPM6, TST, VAV3
Column: 170289.f1.pdf-680-FIBCD1

Genes (46): AHCYL2, AIFM3, AKR1C1, AKR7A3, APOBEC1, ASL, ATP5PO, BIRC3, CA12, CMBL, CTLA4, EGFR, ENPP3, EPB41L2, ETHE1, FGGY, FMO5, FOXP2, GLRX, GNE, GRTP1, HAVCR2, HR, IL1B, IL2RG, IL3RA, IMPA2, LONRF3, ME1, MTMR11, MYO1D, NHERF4, NHSL1, NRARP, P2RY14, PBLD, PGCKA1, PIGZ, PIWIL1, SEMA4G, SLC13A3, SLC26A2, SLCO2B1, STAMBPL1, TMEM259, TPSG1
Column: 170289.f1.pdf-681-LOC10028878

Genes (49): ACOT7, AEBP1, AKAP12, APOE, ASPN, BGN, C3, CERS6, COL10A1, CYP1B1, EDNRA, EEIG2, EHD2, EPHA3, FLNA, FN1, FRYL, FXYD6, GAS1, HOPX, ITGBL1, KITLG, LIMA1, LLGL2, MAP2K6, MAP3K20, MEIS1, MGP, MYL9, MYO15B, NNMT, PDLIM3, PDSS1, PRKAB1, PROSER1, PSMG1, PTGIS, RBMS1, RDX, RFC3, SOWAHC, SPP1, TAGLN, THBS2, TNS1, TPM2, UNC5CL, WWC2, ZCCHC24
Column: 170289.f1.pdf-682-SOD2

Genes (49): ADGRA2, C1S, CAVIN1, COL18A1, COL6A2, COX7A1, DCN, DDR2, DPYD, DZIP1, EFEMP1, EGR2, FBLN2, FERMT2, FGFR1, GPNMB, HTRA1, JCAD, LHFPL6, LOX, LTBP3, MAFB, MAP1B, MYH10, NOTCH3, NOX4, NR3C1, NRP1, NTM, OLFML2B, PALM2AKAP2, PDLIM7, PRELP, QKI, RAB31, RAI14, RUNX1T1, SDC2, SERPINF1, SPARC, SYNE1, TIMP3, TRPC1, TUBB6, VCAN, WASF3, WWTR1, ZEB1, ZEB2
Column: 170289.f1.pdf-683-CALD1

Genes (48): ADGRL4, AKT3, BAZ2B, BCL6, CBX6, CDK14, CEP170, CHST15, COL4A2, CTSL, CYP2R1, ECM2, FADS3, FLRT2, FSTL3, GPC1, GUCY1A1, GUCY1B1, HSPG2, IQCJ-SCHIP1, ITGAM, JAM3, KIF21A, MAF, MAP7, MAPK13, MPDZ, MSN, NCF2, NPTXR, NXN, OCIAD2, PBX3, PDLIM2, PHIP, PKD2, PPFIBP2, PRNP, PTBP3, PXDN, RAB3IP, RASSF4, RNASET2, SIRPA, SYK, TCF4, WWP1, ZFPM2
Column: 170289.f1.pdf-684-ACTA2

Genes (45): ABI2, ADAMTSL5, ANXA4, CCDC127, DGKD, DYRK3, EXT1, GAPDH, GSDME, GUSB, HSPB2, ITPRIP, MPRIP, MPV17, MRPS35, MYADM, NECTIN2, NPR2, NTAN1, PELO, PNMA1, PPIG, RBMS2, RGS10, RIC8A, RNF141, RPL5, RPS24, SDF4, SEC22C, SLC25A5, SLC35E1, SMIM3, SPARC, TARDBP, TCEAL3, TMEM41B, TNFAIP1, TPM1, TRMT13, VKORC1, ZBTB4, ZNF165, ZNF721, ZNF800
Column: 170289.f1.pdf-685-LOC387921

Genes (44): AAAS, ABCD1, ACTA2, ACTN1, AQP3, ATG4B, BEX3, BTNL2, CA1, CA12, CCN1, CEACAM7, CFLAR, CNKSR1, COL1A2, DEGS1, DKK3, EYA2, EZR, FAM20C, GABARAPL1, GGT5, GUCA2A, HPGD, KRT3, LGALS1, LRRN2, MRGPRX3, MSN, NINJ1, PKIB, PLCH1, RNF213, SLC26A3, SNRNP40, TNFRSF10B, TNFRSF25, UAP1L1, UGT1A10, UPK3B, USP49, VASN, VIM, VPS18
Column: 170289.f1.pdf-686-RAB6IP1

Genes (46): ACAT1, ADGRG6, ADH1C, ADH4, APOA2, ARMC7, C7, CFH, CFHR1, CXCL12, CYP3A4, DTX2, EME2, EPS15, FPR2, FYRD1, GC, GHSR, GLUD1, GPR155, HERPUD1, HES5, HMGCS2, IFI27L2, ISYNA1, KDM4C, LYVE1, MATN1, MMRN1, NGFR, NRSN2, PAX1, PCK1, PDCD1, PDK4, PIGQ, PPY, RIPK3, SLC25A51, SLC4A4, SLC7A2, TEP1, TF, TTR, UGT2B4, UGT2B7
Column: 170289.f1.pdf-687-OTOP2

Genes (45): ABCA6, ADD1, ADH6, AGXT, ANPEP, ANXA11, C1orf115, CASQ2, CDH19, CDKN2B, CDT1, CLYBL, CYP2C8, CYP2W1, DEFB1, EIF2B1, EPS8, ETFA, FMO3, GDPD2, GPX3, HIGD2A, KLKB1, KRT35, MAOB, MOBP, MT1G, NR3C2, PAH, PBLD, PNISR, PRR16, PXMP2, SCNN1B, SERPINA3, SERPINA6, SLC6A3, TGM4, TMT1A, TRAPPC10, TSPAN10, TSPAN7, UGT1A8, VWA8, ZNF608
Column: 170289.f1.pdf-688-MGC33486

Genes (46): AAR2, ADAM12, ADCK2, ANTXR1, AURKA, BARX1, CALU, CCDC90B, CCL11, CDH11, CEACAM5, CKAP5, COL1A1, COL2A1, COL3A1, COL5A2, COL7A1, COPRS, CXCL8, DIO2, DPH2, EGFL6, FUNDC1, GART, GRB10, IFITM1, IGHMBP2, JADE3, LOXL2, MAD2L1, MMP14, MTHFD1, MXRA5, PLAU, RACGAP1, RBBP5, SND1, SPOCK1, TAMM41, TEX10, THY1, TMEM158, TRIM21, TRUB1, TWIST1, WNT5A
Column: 170289.f1.pdf-689-COL5A1

Genes (49): ANXA9, AQP8, AZGP1, C5orf22, CCL20, CDC25B, CDCA8, CEACAM7, CENPN, CLCA4, COL10A1, CTHRC1, CTPS1, CXCL1, CXCL3, DPEP1, DUSP14, DUSP4, ESM1, FAP, GID4, GREM1, IFIT2, IFITM3, INPP5D, LSM11, MFAP2, MMP11, MMP3, MMP7, MRGBP, MRPL39, MS4A12, NAA30, NUDT5, PDPN, PI3, PLEKHO2, PLOD3, PSAT1, PSRC1, RFT1, SHMT2, SLC26A3, SPP1, TSPAN5, VGF, VNN1, ZG16
Column: 170289.f1.pdf-690-LACTB2

Genes (48): ACE2, ADTRP, AXIN2, BEST2, CA2, CAPN9, CCL20, COXFA4L3, DHRS9, DUOX2, DUOXA2, EDN3, FAM3D, FFAR4, FUT6, FXYD3, GCNT3, GDF15, GPA33, GPR15LG, GUCA2A, GUCA2B, HHLA2, HSD11B2, ITM2C, KDM5D, KRT20, LRRC19, NOS2, NOX1, NRIP1, NXPE1, PADI2, PHLDB2, PI3, PKP2, PLAC8, POF1B, PROM1, RPS4Y1, RPS4Y2, SELENBP1, SLC26A2, TMEM54, TP53, TRPA1, TSPAN1, UGT8
Column: 170289.f1.pdf-691-CA4

Genes (43): ADAP2, ADGRV1, ANXA6, B3GALNT1, CCNDBP1, CHRFAM7A, CYBRD1, DIP2C, DSE, EML1, FAM111A, FAM171B, FBXO44, GPX8, HLTF, KISS1R, KLK7, MARCKS, MARK1, MCOLN3, MKX, MSI1, PKIG, PRKAR2B, PSMG1, PTPN13, PTPRU, RAB38, RASSF8, RBPMS2, RECK, RGS2, RNF217, S100A4, SCN8A, SLC16A14, SMARCD3, TLE2, TMOD2, TTC7B, TTLL7, UTRN, ZNF618
Column: 170289.f1.pdf-692-SCARA3

Genes (45): AMZ2, ARHGAP31, BBS5, BEND7, CEP112, CEP85L, CFAP70, CFL2, COL11A2, CTNNB1, DBP, DDB2, DENND2C, DRAM1, EMID1, ENC1, ERICH5, GPR161, GRK3, HNRNPH3, HRK, KCNIP2, KLHL5, LRRC8C, MPP2, MRC2, MTARC2, N4BP2L2, NUAK1, PAQR7, PARD6G, POLN, RASGRP1, RBM24, SCHIP1, SERPINB9, SIX4, SLC16A9, SLC36A4, SLC9B2, SNX10, SPIRE1, STARD9, STOX2, TCF7L1
Column: 170289.f1.pdf-693-MID2

Genes (43): ACTA2, ANO8, ARAF, B3GNT4, CBX6, CCDC136, CCN1, CLTCL1, CTTN, CTTNBP2, DPYSL3, EVA1C, EXOG, FOCAD, GCC2, GLI2, GMPR, GNB3, HECTD2, HMGN5, HMSD, KATNAL1, KLC3, MDM4, MICB, MT1E, MXRA7, MYBL1, NKIRAS1, NMT2, PKD1, PPP2R3A, RAB6B, RHOF, RNF125, SHANK3, SLC1A3, TBCEL, TCEAL9, TIMP2, TSPAN4, VWDE, ZNF280B
Column: 170289.f1.pdf-694-IQCJ-SCHIP1

Genes (43): ADORA1, AGPAT4, ANKRD18A, ARHGAP33, ATP2A1, CA11, CAMK1, CDH3, CDRT4, CNNM2, CNTNAP1, CR2, ELAVL1, FRAS1, GCA, GTF2H2, HLA-E, HYLS1, IRF2BPL, JAZF1, KIAA1586, MAP3K3, NPHP1, PARD3, PBX1, RAB36, RAPGEF2, RUNDC3B, SCG5, SEMA4F, SIM2, SLC30A4, SRGAP1, SRSF1, STAT4, SYTL1, TANC2, TCEAL4, TIPE1, TPBG, USP45, ZNF25, ZNF37A
Column: 170289.f1.pdf-695-C3orf35

Genes (46): ADAM32, ANKRD36B, BCORL1, C2orf76, CHST3, CLMP, CYFIP2, CYP2U1, DZIP1L, EIF3F, ELAC1, FBXL2, GCAT, GLT8D1, GPAM, HDAC2, HEMK1, HS6ST1, ITPRIPL2, LUC7L3, MAP3K7CL, MEGF6, MFGE8, NEK1, PEG10, PKN3, PMAIP1, PSIP1, PSMD3, RAD51C, RBM4, RDX, SEC61A2, SFI1, SGSH, SSX2IP, TARS3, TGFB1I1, THRAP3, TIFA, TNRC6C, TPST1, TRIM37, WDR7, ZC2HC1A, ZNF57
Column: 170289.f1.pdf-696-EPOR

Genes (46): BNIP3L, BTRC, C18orf54, CDH24, CELSR2, CNOT7, DCLK2, DDHD1, DHX30, DOCK7, EIF4EBP1, ENTREP1, ERI1, F8, FABP6, FAT1, HSPB1, IFT74, INPP5E, KCTD6, KSR2, LRPAP1, LYPLAL1, MAMLD1, MED13L, MOSPD1, NFAT5, NOLC1, OSBP2, PIK3C3, PLA2G6, POFUT3, SEC31B, SENP6, SRP72, SULT1A1, SYNCRIP, TBC1D32, TNFSF12, TOMM34, TOP3A, TRAF3, TUT4, TYMS, UNC119, ZSCAN20
Column: 170289.f1.pdf-697-NTN5

Genes (46): ACVR2B, ARHGEF37, BRD3OS, CEPT1, CITED2, CSPG5, CTNNAL1, DCLK1, DDR2, DOCK1, DUS3L, EDRF1, EIF2AK4, EXOC6B, FECH, GNG10, HEATR6, HMGB1, HOXB13, INVS, KCTD12, LYG1, MON2, MTX3, NOC3L, NSD1, NTAN1, PBK, PCNX1, PHTF2, PNPLA6, POLI, POMT2, PPM1M, RAB11FIP2, RANBP17, RNF5, RPS28, RTTN, RUSC2, SHOX2, SLC25A30, SLC25A39, SRMS, YJEFN3, ZYG11B
Column: 170289.f1.pdf-698-UCP2

Genes (47): ABCF1, AUH, AVL9, BMP8B, BTN2A2, C20orf96, CCP110, CDCA2, CDKL3, CUL9, DCTN5, DENND5A, DGCR8, EEF1AKMT2, ERCC1, FABP5, FHIP2A, G2E3, GCN1, GEMIN5, GPC1, IFI30, IMPACT, INSR, INTS2, KPNA5, KTN1, LAMB2, LRP10, MTHFD1, MYBBP1A, NISCH, NOL3, PLD6, PLPP3, POMGNT2, QRICH2, RAVER2, RGS10, RPL4, SKA1, SLC66A2, SPTB, ST6GALNAC6, TOP3B, TRMT1, ZMYM1
Column: 170289.f1.pdf-699-KIAA1432

Genes (45): ACY1, ADAM22, ADGRG1, ARFGEF2, BGN, BICDL1, CALD1, CAVIN3, CCDC82, CD44, CTSK, DLG3, ECH1, ETV6, FTH1, GRK2, GSTK1, H4C16, HSDL2, KIF13B, LEPROT, LFNG, LRRC8A, MCCC1, MCF2L, MFAP2, MMP11, MTMR2, NHLRC2, PCGF5, RBCK1, ROMO1, S100A11, SPOCK1, SRI, TBC1D31, TCAIM, TMEM158, TMEM164, TNKS2, TPM2, UBE2D2, YLPM1, ZBTB8A, ZDHHC9
Column: 170289.f1.pdf-700-GCFC1

Genes (47): ABHD12, ADAP1, AGA, AQR, ARHGAP42, ARHGEF10L, BAIAP2, CHMP4B, COL15A1, COL6A1, CTSD, DACT1, DPAGT1, EFNB1, ESYT2, GLA, ICE2, INPP1, JUN, LAD1, MCTP1, METTL9, MLKL, MMP3, MYL9, NCEH1, NEK3, NUP98, PLCH1, POLD4, PRKCA, PSME4, RAB5IF, RALGAPA2, RGS14, SATB1, SEC23B, SFRP4, SIK1, SNRPA1, SULF1, TAGLN, VOPP1, WNK1, WNT11, WNT5A, ZNF223
Column: 170289.f1.pdf-701-RICS

Genes (49): ABHD17C, AMACR, ARHGAP42, BAIAP2L2, BMP4, CHPT1, COL11A1, COL17A1, EPS8L3, F5, FBLIM1, FERMT1, FUT4, GAS1, GCOM1, GMDS, GREM1, HSPA4, IGF2R, ISG20, ITGA6, ITGB8, KALRN, LAMB3, MBD4, MFAP5, MMP1, MYH11, PLEKHA6, PTK6, PTPRB, RABGAP1L, RPP25, SEC14L1, SKIC3, SLC12A7, SLC25A13, SLC5A1, ST3GAL4, TGFBR2, TIPARP, TMC7, TNC, TNRC18, TRAK1, TST, USH1C, WWC2, ZNF185
Column: 170289.f1.pdf-702-TUBA4A

Genes (46): ACSL5, ACTG2, ANKS4B, ARL4C, C5, CDK6, CHFR, CHN2, CYP3A5, DNM1, EHF, H3C8, HNF1A, HPDL, IL20RA, LAMA3, LMO7, MGLL, MIA2, NAV3, NEBL, NHSL1, NSUN7, OAS1, PCED1B, PRDM1, PRSS1, PRSS2, PRSS3, PSD4, RIN2, RIPK3, RNF128, RNF157, SLC16A4, SLC2A14, SLC2A3, SLC40A1, SLCO1B3, SPAG16, SRC, TIMM17B, TUSC1, UGT1A4, ZNF506, ZNF91
Column: 170289.f1.pdf-703-FRK

Genes (44): ACE2, ACSL6, ALDH1A1, ASCL2, BTNL8, CA4, CBLC, CD302, CEACAM7, CGAS, CLCA4, DMBT1, ETV4, GAD1, GAL3ST1, GASK1B, GCNT3, GIPC2, GJB5, GPA33, GPR15LG, GRM8, H2BC3, H3C3, HOXA10, HSD11B2, HSD17B2, KLK10, LGALS4, LYZ, MS4A12, PI3, PLAC8, PPP1R1B, REG1B, SEMG1, SGK2, SI, SLC26A2, SLC26A3, TM4SF1, UGT1A1, UGT1A3, ZBED2
Column: 170289.f1.pdf-704-TNFSF10

Genes (46): ARHGAP8, CDC45, CDH17, CDX1, CKMT1A, CLDN2, DSC3, EPN3, GGT6, GIPC2, GPX2, HHLA2, HOXA13, HOXA5, HPDL, HR, IHH, ITPKA, LRRC31, NOS2, NOX1, PAGR1, PITX1, PKP2, PLA2G10, PLEK2, PLEKHA6, PLS1, PRR15, PRSS1, PRSS12, PRSS3, RAPGEFL1, ROBO2, SCIN, SELENBP1, SFN, SLC13A2, SLC51B, STYK1, TMEM54, TPX2, TRPM6, UGT8, XK, ZG16B
Column: 170289.f1.pdf-705-LRRC19

Genes (48): ANLN, ARFGEF3, ARHGAP32, BCL2L14, BCL2L15, CALD1, CDCA3, CDCA7, CEACAM1, COL11A1, COL15A1, COL6A1, COXFA4L3, CTSK, ESRP1, FERMT1, FXYD3, GAS1, GRHL2, HKDC1, INAVA, KBTBD11, KLF5, LAD1, MFAP2, MFAP5, MMP1, MMP11, MMP3, MYH11, MYL9, MYO1A, NCAPH, NRARP, PLK1, PRSS8, SATB2, SFRP4, SPOCK1, SULF1, TAGLN, TMEM158, TNC, TPM2, TRIM2, TTC22, WNT5A, YBX2
Column: 170289.f1.pdf-706-ADAP1

Genes (42): ACTG2, ADIPOQ, ADTRP, AQP8, CA4, CAPN9, CEACAM7, CLCA1, CLCA4, DHRS9, DUOX2, DUOXA2, FABP4, FCGBP, FFAR4, GUCA2A, GUCA2B, ITLN1, JCHAIN, KLHL14, KRT7, L1TD1, LPL, MAB21L2, NKX2-3, PI3, PLAC8, PLIN1, PRAC1, REG3A, RETNLB, S100B, SCARA5, SLC26A3, SPINK4, ST6GALNAC1, TFAP2A, TIMP4, TNMD, TNNT1, TRPA1, VIP
Column: 170289.f1.pdf-707-GREM1

Genes (44): AJUBA, ATP2A3, BCL9, BRINP3, BTNL8, C1S, CCL20, CDC123, CILP, CLC, COL10A1, COL1A1, COL1A2, COL2A1, COL9A2, COPS9, CRABP2, CXCL8, EYA1, GMDS, GPR15LG, GZMB, HKDC1, INHBA, KRT23, MMP11, MMP12, MMP7, MYC, NFE2L3, NNAT, NOS2, NXPE1, PCDH18, PRKX, SELENBP1, SFRP4, SMARCE1, SPP1, TGFBI, TNFRSF17, TPSAB1, TPSG1, TSPAN11
Column: 170289.f1.pdf-708-FAM3D

Genes (47): ADM, ADRB2, ANGPT2, ANTXR2, AREG, B3GNT3, CA13, CASP8AP2, CD1A, CFTR, CITED2, CKM, CYP24A1, DIRAS1, EEF1A2, ENPEP, EPPK1, EREG, FCGBP, FOSB, H1-5, H2AC20, H2BC3, HIC1, IL11, IL23A, IRF7, KDM3A, KRT34, LY6K, MMP9, NUDCD1, NUPR1, OVOL1, PLAC1, SACK1D, SERPINB2, SGK1, SLC16A6, SMPD3, SNAI1, SRPK3, SSUH2, STING1, TBX2, ULBP2, ZC3H7B
Column: 170289.f1.pdf-709-C6orf118

Genes (44): AQP3, ARC, ASMT, ATP10A, BNIP3, BNIP3L, CH25H, COMP, CSF1R, CTSG, CX3CL1, DACT3, DEFA3, FGFR3, GAST, H2AC11, H2AC19, H2AC6, H2AC7, H2BC11, H2BC12, H2BC13, H2BC14, H2BC15, H2BC17, H2BC21, H2BC26, H2BC5, H2BC9, H3C10, H3C4, IL32, IL3RA, LGALS7, LGALS7B, LYPD5, MC5R, PFKFB4, RRAD, SLPI, SPOCK2, SPON2, TKTL1, WSB1
Column: 170289.f1.pdf-710-PFKFB3

Genes (42): ACBD3, CES2, CHGA, CHRDL1, CHUK, CKB, CNN1, DDIT4, DENND5A, DES, FHL1, GUCA2A, H3C7, HAND1, HLA-C, HLA-DQB1, IGK, IGLL1, KLF13, KRTAP5-5, LILRB3, LMO3, MFAP5, MMP1, MPRIP, MUC2, NCOA4, OAS1, OXTR, PALLD, PDE5A, PLN, POU2AF1, PRPH, PTP4A3, RASD1, ROBO2, SLC26A3, ST6GALNAC1, SYK, SYNM, TSPAN1
Column: 170289.f1.pdf-711-GZMB

Genes (36): ACKR1, AKR1B10, ATP1A2, BEST2, CALD1, CASQ2, CHL1, CLDN8, COL6A1, CXCL14, EPB41L3, GREM1, HOXD11, IGL, IGLL5, ITLN1, JPH2, KCNMA1, LRRN2, NKX2-3, NKX3-2, NXPE1, P2RY14, PLA2G10, PRKAR2B, PSG4, RASL12, REG4, SELENBP1, SLC4A4, SPEG, THBS4, TPSAB1, TPSB2, TWSG1, WFDC1
Column: 170289.f1.pdf-712-IGKC

Genes (46): AGR2, AGR3, ARHGAP1, BEST2, CA12, CAPN9, CCL13, CITED2, CTSK, DACT3, ENPP2, FOXF2, GCG, GPA33, HSD11B2, INSL5, ITM2A, KLF4, LMOD1, MEIS1, MEOX2, MMP2, MYO1A, NNAT, NR3C2, OGDH, OLFML2A, PDPN, PDZD2, PDZRN3, PGM5, SCARA5, SCNN1B, SERTAD4, SLCO2A1, SPON1, SSPN, STON1, SYNC, TMIGD1, TNFRSF17, TOX, TPM1, VCL, WNT5A, ZFYVE1
Column: 170289.f1.pdf-713-MKKS

Genes (44): AOC3, ATP2A3, BTNL3, C2, CALY, CHN1, COL6A2, COXFA4L3, CSRP1, CTSG, DIXDC1, FAS, FRZB, HERC1, HSPB3, IGFBP5, ITIH5, LAMA1, LRCH2, MALL, MS4A8, NLGN4X, NSG1, OXCT1, PBK, PDE4D, PDZRN4, PLAT, PLCL2, POPDC1, PRRT2, PTCHD1, RGMA, RPRM, SCUBE2, SOX15, SYNC, TAGLN, TMEM54, TMIGD1, TSPAN7, VWA5A, ZMIZ1, ZMYND11
Column: 170289.f1.pdf-714-FAM46C

Genes (47): ADAMTSL2, ALDH4A1, ALDOB, ANGPTL4, APOE, AQP9, ASGR2, AZGP1, BGN, C3, CBS, CDH2, CFB, CFHR1, CFI, CGNL1, COX6C, CP, CPB2, CTSB, CYBA, CYP1B1, DEPP1, F5, FMO3, GRINA, HABP2, HSD11B1, INHBE, MSLN, NNMT, OLR1, PLIN2, RPL29, RPL35A, RPL38, RPS15A, SERF2, SERPINA5, SERPINF2, SPP1, SULT2A1, TICAM1, TM4SF4, TXN, VNN1, WDR12
Column: 170289.f1.pdf-715-CKLF

Genes (49): AGXT, AHSG, ALB, AMBP, APCS, APOA1, APOA2, APOB, APOC1, APOC2, APOC3, APOH, ASGR1, C4BPA, C5, C6, C8A, CLCA4, CYP2C8, CYP2E1, F2, FCN3, FGA, FGB, FGG, FGL1, GC, GPM6A, HAMP, HPD, HPX, HRG, ITIH1, ITIH2, KNG1, LBP, ORM1, ORM2, PLG, RBP4, SAA1, SAA4, SERPINA3, SERPINC1, SLC13A5, TF, TTR, VTN, ZG16
Column: 170289.f1.pdf-716-RPS17

Genes (48): ABCA8, ACTG2, ADAMDEC1, ARL14, CA2, CDHR5, CLCA1, CNN1, CTH, CWH43, DES, DNASE1L3, DYNC1I1, EIF4G2, EXOC5, FHL1, FMO5, HSPA2, IL1R2, KCNMA1, MAB21L2, MAOA, MATN2, MMP28, MS4A12, MT1M, MUC2, NAT2, NPY1R, NR3C2, P2RY14, PCK1, PLA2G4A, PRKAR2B, PTGER2, PTPN11, SCAMP1, SLC4A4, STK17A, SYNM, TOX, TPH1, UGT1A1, UGT1A8, UGT2B15, UGT2B17, VIP, ZNF771
Column: 170289.f1.pdf-717-SPINK4

Genes (43): AKAP7, ANKRD11, ASPA, BNIP3, C6orf15, CDK4, CEL, CHRNE, COL18A1, CTSH, EIF4EBP2, ENOSF1, F7, GAS2, GLS2, GRM8, HMGA1, HOXA3, KCNG3, KRT23, KRT6B, LZTS1, MAL2, NKD1, NLGN4X, NODAL, NOX1, PAH, PCP4, PIWIL1, PKLR, PLA2G12B, PON3, PPP2R2C, RERGL, SCAF1, SLC22A11, SLC35D1, SMIM7, TACSTD2, TFPI2, UMODL1, VMA21
Column: 170289.f1.pdf-718-ALDH6A1

Genes (46): ABCB1, ABCC4, ADGRA2, ALB, APH1B, C1QTNF1, CD70, CDC42EP5, CDH3, CIB2, CYB5A, DLX2, EMSY, EPB41L3, FUT1, GALNT12, GNAL, IL37, KLC3, LITAF, LMF1, MRAS, MXRA7, NPL, PARVG, PDGFC, PGCKA1, POU2AF2, POU2AF3, PRODH, PXDN, RAB26, RAC3, RHBDL1, SHH, SORBS3, TCEA3, TCF4, TIMP3, TLE2, TNFRSF18, TTL, UNC5A, WNT4, ZIC2, ZNF704
Column: 170289.f1.pdf-719-TNFRSF11B

Genes (43): AGMAT, AIFM3, ALDOC, ARHGAP32, ARHGEF10, ASPHD2, ATP13A2, ATP6V1E2, C9orf40, CLN3, CNDP2, CNFN, CPS1, DNAJC4, DPH5, DPH6, FADS2, FSCN1, GAMT, GXYLT2, HSPB1, HYI, KAZN, KLF11, KLK12, KRTCAP3, LTBP3, MCCC1, MDK, METTL21A, MMS19, NAGS, NEO1, NOX1, PCCA, PKIG, PROCR, RPL35A, SAXO5, SH2D2A, SH3YL1, THNSL1, ZNF358
Column: 170289.f1.pdf-720-PHLDA3

Genes (47): ARL2, ARPC3, ATP5MC2, ATRAID, BIRC6, CHST3, CXXC5, DELE1, DNPH1, DPY30, DYRK4, EIF4B, EXOSC1, FRAT2, GART, GDF11, HAUS4, HSBP1L1, HYKK, MAGED1, MARVELD1, MIPEP, NIPSNAP2, NOA1, NOB1, NTPCR, PREPL, PYGL, RABL6, RBCK1, RPL13A, SCCPDH, SLC17A9, SLC25A21, SLC25A6, SLC38A10, SLC39A4, SMARCD3, STRADB, TAF1D, TBC1D1, TIMM8B, TMEM18, TPD52L1, WDR4, ZFAND2B, ZFP62
Column: 170289.f1.pdf-721-WDYHV1

Genes (47): ALDH3A1, ARGLU1, ARPC5L, ASH1L, DNAJB6, DOLPP1, DSC2, DSG2, FRG1, GAPVD1, GGCX, GPR107, GPS2, H1-2, HOXA13, HOXB7, ING2, KAT6A, MAPRE2, MBD4, MECOM, MRPL35, MSN, NBN, NCBP3, PABIR2, PIGN, PRRG4, PSMD5, PTBP3, RB1, SELENOW, SGCB, SH3BGRL2, SLC16A1, SUGT1, TM9SF3, TMEM50A, TTC39C, TXNDC9, UBE3C, UPF3A, VAPA, VAPB, YTHDC2, ZC3H13, ZCCHC2
Column: 170289.f1.pdf-722-HN1

Genes (43): AKAP12, ATP7B, ATXN1, AZGP1, BAG6, CHTOP, CPA3, DHFR, DNAJB9, ESYT2, FAM50B, GEM, GSAP, HLA-DQB1, INO80C, ITGAL, LIMCH1, MT1M, NIBAN1, PHF20, PLA2G4A, PPFIA1, PRUNE2, PTGR1, RASA1, REG1A, RHOU, RTTN, SERPINB5, SH3TC2, SKIL, SLC5A1, SNX4, SPIN3, STK3, SYNJ2, TNRC18, TUG1, UBE2G1, UBE2M, UGT1A6, ZNF426, ZNF558
Column: 170289.f1.pdf-723-PIK3C3

Genes (48): AIF1, APC, ATP2C1, CADM3, CAPN3, CDH3, CEP57, CNR1, CYB5R1, CYP2A13, EMC7, FCGR2A, FN1, GORASP1, HDAC4, ICAM1, IFITM3, LYST, MANBA, MICU2, MTUS2, NEK1, NR1I2, NTS, PACRG, PAX2, PRRX1, PTGER4, PTK2B, PTPN18, PTPRO, RAB31, RCHY1, RER1, S100A8, SBNO2, SLC2A3, SLC35A2, SOD2, SPI1, TGFBI, TM9SF2, TOR1AIP2, TPST2, UCHL3, ZBTB33, ZNF197, ZNF7
Column: 170289.f1.pdf-724-BIRC2

Genes (49): ACAA2, ARID5B, BACH1, BBS4, BCL6, BHLHE40, CASP6, CCN2, CD55, COPS4, DNAJA2, ERBIN, ETFA, EZR, FBN1, FSTL1, GJA1, IER3, IGFBP7, KDELR3, KLF6, LAMTOR3, MARF1, MECOM, MGA, MTUS1, NEK1, NGRN, NPC2, PCTP, PEX2, PPARG, PPP3CA, RRN3, SAMM50, SARAF, SEL1L, SERPINF1, SLC2A14, SNAP23, SNRPN, SPARC, SUSD6, THBD, THG1L, THUMPD1, TMEM87A, USO1, VIM
Column: 170289.f1.pdf-725-GLCE

Genes (47): ADAM10, ARIH1, BFAR, BRD1, C5AR1, CCNI, CD9, CFTR, CHMP1B, CLASP2, COL3A1, COPS3, COX4I1, CRTC3, DCTN6, DDC, DEXI, DHRS7, EMP2, FEM1B, GARRE1, HEG1, HERPUD1, HNMT, ITFG1, JAG1, KLHL24, LSM6, NFIB, NNMT, NOP16, PCM1, PDHB, PNP, PSMB6, PXDN, RAD17, RPL17, RPS15A, SEC31A, SKP1, SNU13, TANK, TSPAN12, TTC19, WDFY3, YIPF5
Column: 170289.f1.pdf-726-EID1

Genes (48): ACSL1, ADH5, AKAP13, ATP10B, BNIP2, BTBD1, C4orf46, CAPZA2, CBY1, CCDC28A, CFDP1, CNOT8, DUT, DYNLT1, EPS8, EXOC1, FKBP3, GPC3, HMGCR, HPF1, HSBP1, IFNGR1, IQGAP1, KRAS, NCOA2, NEK9, NET1, NGLY1, NSA2, NUDT9, P4HA2, PAFAH1B1, PARN, PITPNB, PREPL, RPL10A, RPS17, SCAMP1, SEC11A, SKIC8, SPTBN1, ST13, TAPBP, TM2D3, TMEM184C, TSPAN8, TSPYL1, USP7
Column: 170289.f1.pdf-727-KIF13B

Genes (16): ARSL, ASAH1, CASQ2, CXCL1, CXCL11, CXCL5, EHD2, H2AX, HLA-A, HLA-DRB4, IGF2, IL11, JAM3, RER1, TAFA1, TP73
Column: 170289.f1.pdf-728-DCAF6

Paper: PMC4060771 (part 9 of 9)
